Paper: PMC10361120
Source: Rummagene, which extracts columns of genes from supplementary tables. Genes are given as human symbols even where the study used another organism, and not in the table's order.

Column: mmc1.docx-0-Acronym; mmc1.docx-2-Applications; mmc1.docx-2-Applications_2
Caption: Multimedia component 1
Genes (5): SMPD1, FN1, PROZ, SI, ASAH1
